Gene lists read by software from the paper's tables and supplementary files (Rummagene). Names were converted to human gene symbols, whatever the organism studied; row order is not kept.

Genes (20): CDK5RAP3, DLAT, DSG2, EWSR1, HNRNPC, HNRNPU, IGF2BP2, IGF2BP3, KRT14, NARS1, NELFB, NUCB2, P4HA2, PCK2, PTBP1, PUM3, RSL1D1, SLC7A5, SRSF6, TRDMT1
Column: 41419_2024_6564_MOESM2_ESM.docx-3-Table_S4_List_of_top_20_candidates_of_sense_PCAT5-interacting_proteins_that_were_identified_by_RNA_pull_down_and_LC_MS_2

Paper: PMC10987620
